Paper: PMC12023470
Source: Rummagene, which extracts columns of genes from supplementary tables. Genes are given as human symbols even where the study used another organism, and not in the table's order.

Column: 12964_2025_2193_MOESM1_ESM.pdf-0-Unnamed_1
Genes (21): CDH7 PRKCB TERT ICAM1 GPX3 TOLLIP CLDN11 CLDN6 SFRP1 CYGB CXCL12 ADRB1 WIF1 CGAS BCL2L1 LEP NLRP6 PCDH17 PCDH19 HAND2 DAPK1
